Paper: PMC5469484
Source: Rummagene, which extracts columns of genes from supplementary tables. Genes are given as human symbols even where the study used another organism, and not in the table's order.

Column: pone.0179464.s010.xlsx-Sheet1-Supplementary_Table_S10_Repression_of_MYOD_on_target_genes_in_IMR-90_cells_cultured_with_growth_medium_GM_and_differentiation_medium_DM
Caption: genes were indeed down regulated by the induction MYOD in GM and DM, respectively (**S10 Table**)  Repression of MYOD on target genes in IMR-90 cells cultured with growth medium (GM) and differentiation medium (DM).(XLSX)  Click here for additional data file
Genes (14): DUSP6 ENC1 EPHA2 FRMD6 HNRNPH1 IFRD1 LASP1 PATZ1 PTBP1 SGK1 SRSF3 TMPO TNRC18 TRIB1
